Source: Rummagene, which extracts columns of genes from supplementary tables. Genes are given as human symbols even where the study used another organism, and not in the table's order.

Genes (21): NRG1 RAD21 POM121L2 RIC8A RYR1 MET MAP3K1 CEP89 CDKN1B NKX3-1 RAD51 SORD NUP214 NTRK1 RPS6KB1 MYC MGA ARL8A NIT2 FGFR1 RUNX1T1
Column: 13073_2020_770_MOESM2_ESM.xlsx-LP1100026_DNA_A01_P856-alternative_sample_name
Caption: were preferentially selected for inclusion where they occurred in genes previously implicated in cancer [**2**]  Additional file 2: Supplementary Table S2. Genomic variants targeted for deep sequencing

Genes (12): MARK4 SMARCC1 CHD4 ESR1 ANK3 ZNF789 RNF43 BCAP29 TP53 ZFHX3 SLC45A3 BRCA1
Column: 13073_2020_770_MOESM2_ESM.xlsx-LP1100026_DNA_A02-alternative_sample_name

Genes (14): TNFAIP3 OR12D2 DCTN1 RNF213 NRP2 ADAM23 AXL FNDC1 MAP3K1 PMEL MIPEP FUS TP53 CEBPA
Column: 13073_2020_770_MOESM2_ESM.xlsx-LP1100026_DNA_B01-alternative_sample_name

Genes (15): SETD3 CEP170 TOP2B ACO1 APC KAT2B RB1 FOXA1 UBE2D1 HECTD4 HDAC9 STK11 H3-3A MUC20 TAF1L
Column: 13073_2020_770_MOESM2_ESM.xlsx-LP1100026_DNA_D01-alternative_sample_name

Genes (18): MEIS1 ERG CDKN1B CPNE5 OR4C46 PBX2 MAF DCSTAMP MYH6 ABCC4 JAKMIP3 DSCAM NR4A2 MYH11 TMPRSS2 MAPK8IP2 ETV4 SAMD11
Column: 13073_2020_770_MOESM2_ESM.xlsx-LP1100026_DNA_E01-alternative_sample_name

Genes (9): CFAP65 ADSL INO80 CNPY4 ANGPT1 MEI1 OSGIN2 TCERG1 LARP1B
Column: 13073_2020_770_MOESM2_ESM.xlsx-LP1100026_DNA_G01-alternative_sample_name

Genes (14): NUP58 ADGRL2 LRRK2 CBL ADGRV1 PRSS35 MARK2 FNDC7 ASH1L PLOD2 AK5 GNAS AAGAB BCL2
Column: 13073_2020_770_MOESM2_ESM.xlsx-LP1100026_DNA_H01-alternative_sample_name

Paper: PMC7430029
